Gene lists read by software from the paper's tables and supplementary files (Rummagene). Names were converted to human gene symbols, whatever the organism studied; row order is not kept.

Genes (12): FIS1, GAPDH, MFF, MFN1, MFN2, OPA1, PINK1, SNAI1, SNAI2, TWIST1, ZEB1, ZEB2
Column: ijms-25-06485.nxml-Table_1-Gene

Paper: PMC11203414
